Source: Rummagene, which extracts columns of genes from supplementary tables. Genes are given as human symbols even where the study used another organism, and not in the table's order.

Genes (8): ZNF671, ASTN1, JAM3, RXFP3, ITGA4, SOX17, DLX1, PAX1
Column: Table_1.docx-0-Methylation_marker_n; Table_2.docx-0-Methylation_marker

Paper: PMC12678232
